Paper: PMC5664520
Gene lists read by software from the paper's tables and supplementary files (Rummagene). Names were converted to human gene symbols, whatever the organism studied; row order is not kept.

Column: pnas.1708447114.sd01.xlsx-Dataset_S1-Unnamed_3
Caption: control MCF7 cells (Fig. 8A and SI Appendix, Fig. S9 B and C and **Dataset S1**)
Genes (297): ZNF84, FXYD6, IL18, PHF19, RNF13, TMTC2, AREL1, HSD17B4, MEF2C, DDX10, GARNL3, YAF2, PPP1R10, CLSTN1, PEX2, ITGA6, C1GALT1, JAZF1, ANLN, ARHGAP21, BCAS3, DYNC2LI1, PIP5KL1, BACH1, RAD17, GLRX2, TENT4A, FAM13A, REV1, FHL2, BMP2K, LHFPL6, SLC44A5, MAP4K3, TPM1, IFT52, SOCS4, RBM33, ILK, GHRL, AKR1E2, BUB1, GNAI2, ERCC6, HEXB, CHCHD7, DMD, CEACAM1, UQCRFS1, ENAM, LAMC2, DNAH14, TJP1, CDC14B, DHRS4L2, GOLGA8J, CCDC6, FAM110A, CDC42EP3, CDC42BPG, VDAC1, TSGA10, RASGRP3, C2orf42, CHD3, P4HA1, KLHL20, ULK3, ZNF765, CPLANE1, SMC4, MTHFD1L, SCAPER, LIFR, PCDHA9, NOP58, C5orf22, PI4K2B, UGGT2, WBP2, LAMB1, SETD4, PEX14, DSCC1, CXCL11, SERTAD4, GINM1, HECTD2, IRF2, ZFAND1, SMAD5, PDCD7, SLC30A9, HIBCH, HSF4, PIM1, CHORDC1, PREPL, PHLDA2, XPC, MAP3K20, ATXN2, SRP14, SHROOM3, CMC1, USP45, LOXL3, MTRFR, WAPL, KLHL7, SDCCAG8, CSGALNACT1, C1orf116, DOCK11, CCDC186, SMAD1, PNKD, SYNJ2, ACY1, ZNF674, TENT5A, CLASP1, POLR2H, SMAD3, TAB2, MCM4, IL32, SUN1, TMEM154, C18orf54, CD99, SYNE2, PTPRE, SLMAP, BAGE, MTERF4, THAP6, PRPF18, RALGAPA1, FNDC3B, ITGAV, TNFRSF19, LSM12, CBFA2T2, XIAP, PMEPA1, CHST15, YLPM1, SANBR, CCNT2, MAPK7, C1orf198, HEXIM1, MATR3, RBM26, BPTF, TNRC6A, PRSS23, GNAQ, DIMT1, ARL8A, DDR1, GALNT3, CFB, HGSNAT, SLC35D2, ZBED8L, EFHC1, RTTN, NFKBIZ, ALPK1, TMEM67, VCL, ADAM22, TUT4, NONO, WDR19, LRATD1, MIA3, ZNF160, PPP1R21, STX7, PGAP2, NDUFAF8, NAMPT, PPP2CB, HLA-B, LAMTOR4, IFT80, CPLANE2, TBC1D32, KIF18A, PLAC8, INTS8, U2AF1L4, CHIC1, RUNX1, SFSWAP, SLC25A27, DCAF16, OTULINL, WASHC1, SFI1, IL7, ATF7IP, ZBED4, SPRR2D, MOB4, PALLD, NBN, ACAD11, PIK3AP1, LNPK, SNAI2, CDH5, RAI14, FAAP100, OSGIN2, SLC35B2, ATP4B, STRADA, MRPS23, ANKRD49, ITSN1, ASAP1, PDCD6IP, MCUB, MUC21, VTCN1, IFT56, CAMK2G, SAPCD1, EPB41, ADGRL2, LRP1, CRAT, BRPF3, TYSND1, ORC1, SLC4A8, ANKH, DZIP3, MTIF2, ANTXR1, ICE1, SCARA5, THOC3, TUBA4A, CTSS, SLC38A6, CT45A2, CDK5RAP1, PLK2, MGAT4B, PRX, PSMF1, COBLL1, AK1, NEK1, NPTX1, METTL16, CCL5, IVNS1ABP, UBE2D1, H4C15, ERCC5, SGSM3, VDR, USP34, TMEM40, BCAP29, ATR, ATOSA, BAIAP2, SLC20A2, ATP6V1C2, ZNF695, ZNF195, PTPN21, SHISA5, SYNPO, HDAC8, P2RX7, FOLH1, UBE2V2, CARMIL1, DTWD2, IGFBP3, PDLIM7, TAGLN3, LCAT, KRT39, SPIDR, ETV5, CRISPLD2, YIPF1, LRRFIP1

Column: pnas.1708447114.sd01.xlsx-Dataset_S1-Unnamed_10
Caption: control MCF7 cells (Fig. 8A and SI Appendix, Fig. S9 B and C and **Dataset S1**)
Genes (183): CIP2A, METTL6, PSIP1, SYCP2, ZNF780A, NUF2, UBR4, GNS, KIF14, LAP3, ATP5F1A, ZNF367, PPP1R21, PIK3R1, MYL5, OLFM1, MOG, N4BP2L2, MYBBP1A, CD109, GOLGA6L10, C12orf76, HELLS, FAM13A, TOGARAM2, NIPBL, DMKN, PTPN2, LTA4H, RNF34, SCML2, C1S, UGT2B15, CDC45, HLA-A, FBXL5, PAQR3, WDR12, SGO2, H2BC18, CCDC59, DYNC2H1, ZNF248, CCN5, STX1A, CASD1, DPY19L4, PSG7, TOP2A, CYP4V2, KRT7, MAT2B, PPM1B, CAMTA1, IFT172, KRTAP5-1, TTC31, SERPINB1, ARMC5, FBXO9, RAD9B, CTAGE4, TRAF1, CTSE, LYST, IPO5, PHF3, TRAF5, GLT8D1, CAND1, COA5, TBC1D4, MISFA, KRTAP5-3, FRAS1, BBS9, SLC26A1, ATP6V1C2, RABL2A, TOMM70, DOT1L, PPP1R1C, CENPF, BBOF1, CAPN8, RPGR, ERC2, EPHX4, THBS1, PPAN-P2RY11, MIP, CCDC171, DENND1B, CEP170, GJC2, CKS1B, STAT4, CHD1L, EIF3I, ZNF266, MYCBP2, BBS1, ANKS6, CCNB2, PARP11, GIT1, FBXL2, PRMT3, PTK2, MYSM1, RPL37, ATF7IP2, LAMA4, COL3A1, ANK3, NBEAL2, SLC25A43, SLIRP, ALKBH6, PPM1E, BCLAF3, FBRS, TMEM80, ARHGEF6, AKAP9, ZNF287, THAP9, BMAL1, RAD51, HUWE1, NBEAL1, ARHGAP5, PUM3, EIF4ENIF1, TCEANC, LOC102724197, DHTKD1, PIK3R3, GTF2H2, KRTAP5-6, ETAA1, ANKMY2, HERC4, SEMA4F, MRPL3, MATN2, SELENBP1, EIF2B5, SPART, SPATA31A5, TNKS, BHMT, DDIAS, C15orf40, GLA, DCTD, FYN, L3HYPDH, RFC5, MCTP1, TBC1D19, BTN2A2, VPS13A, GATB, MYH10, CCAR1, THOC5, ZNF235, DOCK4, YWHAB, MATN3, H4C16, RPL9, PIK3R4, CACNB2, KMT2C, RNF39, PIK3R2, FBXW10, PRDM9, DGKG, ELMOD2, MCM7

Column: pnas.1708447114.sd01.xlsx-Dataset_S1-Gene_expression_Downregulated_shBORIS_vs_shControl
Caption: control MCF7 cells (Fig. 8A and SI Appendix, Fig. S9 B and C and **Dataset S1**)
Genes (54): S100A9, OTUD1, KLF7, CDH3, CEACAM1, GTF3C3, CEACAM6, LAMC2, TGFB2, TFPI2, CFB, SNX10, XPA, CEACAM5, CTSE, BHLHE40, CSAG2, CRISPLD2, SPRR1A, PTCH1, PI3, CSGALNACT1, RPL30, ITGA5, HLA-DRB4, LDOC1, SULT6B1, CYP1A1, TSPAN1, CCL2, SMAD3, BTC, PLAAT2, LCN2, CRYBG3, PNKD, CYP1B1, SOX9, PLAGL2, SPRR3, TSLIG1, MYEOV, MINDY2, MYADM, LAMA3, GPRC5A, CCL22, ZNF678, CCL5, C1orf116, IFIT2, CDKN2B, RNPC3, ALDH1A3
